Paper: PMC8582782
Gene lists read by software from the paper's tables and supplementary files (Rummagene). Names were converted to human gene symbols, whatever the organism studied; row order is not kept.

Column: cancers-13-05523.nxml--Unnamed_1
Caption: that had a log2-transformed expression level ≥5 within at least one group (Figure 2A, **Table 2**)  Expression levels, fold change (FC), p-values, and rank of importance of the genes discriminating relapsing ALK+ and non-relapsing ALK+ tumors using microarray, high-throughput qPCR, and RNA sequencing dataGeneSymbolANKRD44CD247CLUFAM179AITGB7LOC401320MRPL44MYO1FPBXIP1PTPN22ROGDISEPT1SLC40A1TMIGD2ADAMTS12ANTXR1COL16A1COL5A2CTHRC1CTSKDCNEMP1FAPFN1FRMD6GLT8D2GPC6HADHIL7RINHBAIRS1LTBP2MMP2MMP9NT5EPFN2PLAUPOSTNRHOBTB3SLC39A14SULF1SUPT3HTHEM4THBS2TMEM45ATSPAN9WDR86
Genes (33): TSPAN9 ADAMTS12 TMEM45A ROGDI SEPTIN1 LTBP2 MRPL44 MMP2 TMIGD2 RHOBTB3 COL16A1 ANKRD44 DCN PBXIP1 POSTN EMP1 GPC6 FRMD6 FN1 PFN2 HADH THEM4 SULF1 CLU SLC40A1 COL5A2 IL7R PTPN22 SUPT3H CD247 CTSK MMP9 WDR86
